Paper: PMC12119970
Source: Rummagene, which extracts columns of genes from supplementary tables. Genes are given as human symbols even where the study used another organism, and not in the table's order.

Column: v1.xml-Table_1-Gene
Genes (11): CHEK2 ATM MSH6 BRCA2 TP53 PMS2 BRCA1 HOXB13 PALB2 MLH1 MSH2
